Source: Rummagene, which extracts columns of genes from supplementary tables. Genes are given as human symbols even where the study used another organism, and not in the table's order.

Genes (10): HLA-DQB1 HLA-G HLA-A HLA-DQA1 HLA-C HLA-DPA1 HLA-B HLA-DPB1 HLA-E HLA-DRB1
Column: 10875_2025_1901_MOESM1_ESM.pdf-14-Unnamed_1

Genes (8): HLA-E HLA-DPB1 HLA-DPA1 HLA-DQB1 HLA-DQA1 HLA-DRB1 HLA-B HLA-C
Column: 10875_2025_1901_MOESM1_ESM.pdf-15-Unnamed_1

Paper: PMC12179236
